Paper: PMC7951565 (part 2 of 3)
Gene lists read by software from the paper's tables and supplementary files (Rummagene). Names were converted to human gene symbols, whatever the organism studied; row order is not kept.

Column: mmc4.csv--gene
Caption: which we used to perform a screen for factors that impact virus-induced cell death (**Table S4**)  Table S4. CRISPR mini-pool designs, related to Figures 5, 6, and 7SARS-CoV-2 interactome CRISPR mini-pool design and mitochondrial CRISPR mini-pool design. Includes target genes, controls, and cross-species compatibility of each sgRNA
Genes (2061): A1CF, AADAT, AARS1, AARS2, AASDHPPT, AASS, ABAT, ABCB10, ABCB7, ABCB8, ABCD1, ABCE1, ABCF1, ABCG2, ABHD10, ABHD6, ABL1, ACAA2, ACAD10, ACAD8, ACAD9, ACADL, ACADS, ACADSB, ACADVL, ACAT1, ACAT2, ACBD3, ACE2, ACIN1, ACLY, ACO2, ACOD1, ACOT13, ACOT7, ACOT9, ACP1, ACP6, ACSF2, ACSL1, ACSL3, ACSL4, ACSL5, ACSL6, ACSM1, ACSM2A, ACSM2B, ACSM3, ACSM5, ACSM6, ACSS1, ACSS3, ACTA1, ACTC1, ACTG1, ACTN1, ACTN3, ACTN4, ACTR1A, ACTR2, ACTR3, ADAR, ADH5, ADHFE1, ADPRS, ADRM1, ADSL, ADSS2, AFG1L, AFG2A, AFG3L2, AGK, AGL, AGMAT, AGO1, AGO2, AGR2, AGTPBP1, AGXT, AGXT2, AHCY, AHNAK, AHSA1, AHSG, AIFM3, AIMP1, AIMP2, AIP, AK1, AK3, AK4, AK6, AKAP1, AKAP10, AKAP8, AKAP8L, AKR1A1, AKR1B1, AKR1B15, AKR7A2, ALAS1, ALAS2, ALB, ALDH18A1, ALDH1A1, ALDH1A3, ALDH1L2, ALDH2, ALDH3A2, ALDH5A1, ALDH6A1, ALDH7A1, ALDH9A1, ALDOA, ALDOC, ALKBH1, ALKBH5, ALYREF, AMACR, ANK2, ANKS1B, ANP32B, ANP32E, ANTKMT, ANXA1, ANXA11, ANXA2, ANXA3, ANXA4, ANXA5, ANXA6, ANXA7, AP1G1, AP1M1, AP3M1, APC2, APEX1, APEX2, API5, APMAP, APOBEC3B, APOBEC3F, APOBEC3G, APOE, APOOL, APRT, AQP8, AQR, ARCN1, ARF3, ARF4, ARG1, ARG2, ARHGAP1, ARHGAP23, ARHGAP5, ARHGDIA, ARIH2, ARL1, ARL2, ARMCX1, ARMCX3, ARPC1B, ARPC2, ARPC4, ASAH2, ASCC2, ASS1, ATAD3A, ATCAY, ATF2, ATG3, ATG4D, ATIC, ATP2A1, ATP2A2, ATP5F1A, ATP5F1B, ATP5F1C, ATP5F1D, ATP5F1E, ATP5IF1, ATP5MC1, ATP5MC2, ATP5MC3, ATP5ME, ATP5MF, ATP5MG, ATP5MGL, ATP5MJ, ATP5MK, ATP5PB, ATP5PD, ATP5PF, ATP5PO, ATP6V1E1, ATP7B, ATPAF1, ATPAF2, ATPSCKMT, ATXN10, ATXN2, ATXN2L, AURKAIP1, BAD, BAG4, BAK1, BAX, BAZ1A, BBC3, BCAM, BCAP31, BCAS2, BCAT2, BCCIP, BCKDHA, BCKDHB, BCL2, BCL2L1, BCL2L10, BCL2L11, BCL2L13, BCL2L2, BCLAF1, BCLAF3, BCO2, BCS1L, BDH1, BDH2, BECN1, BID, BIK, BIN1, BKGD, BLID, BLMH, BLOC1S1, BLVRA, BLVRB, BNIP1, BNIP3, BNIP3L, BOK, BOLA1, BOLA3, BPHL, BPNT1, BRI3BP, BRIP1, BTF3, BUB3, BZW1, BZW2, C11orf65, C14orf119, C15orf62, C19orf12, C1QBP, CA3, CA5B, CABIN1, CABS1, CACYBP, CAD, CALM3, CALML3, CALU, CAMK2D, CAND1, CANX, CAP1, CAPG, CAPN1, CAPN2, CAPNS1, CAPRIN1, CAPRIN2, CAPZA1, CAPZA2, CAPZB, CARD19, CARS2, CASP14, CASP4, CASP8AP2, CASQ1, CAT, CAVIN1, CBR1, CBR4, CCAR2, CCDC47, CCDC51, CCN6, CCS, CCT2, CCT3, CCT4, CCT5, CCT6A, CCT7, CDC37, CDC40, CDC42, CDK1, CDK11A, CDK18, CDK2, CDK5RAP1, CDK6, CDKN2A, CDKN2AIP, CDSN, CDV3, CEBPZOS, CELF1, CEP290, CEP41, CEP89, CFAP91, CFL1, CHCHD1, CHCHD10, CHCHD2, CHCHD5, CHCHD7, CHD1L, CHD2, CHDH, CHMP2A, CHMP4A, CHMP4B, CHORDC1, CHTOP, CIAPIN1, CIRBP, CISD1, CISD2, CISD3, CKAP4, CKAP5, CKB, CKM, CKMT2, CLIC1, CLIC4, CLPB, CLPP, CLPX, CLTC, CLU, CLUH, CLYBL, CMC1, CMC2, CMC4, CMPK1, CMPK2, CNBP, CNDP2, CNN2, CNN3, CNOT1, CNOT11, CNOT2, CNR1, COA1, COA6, COA8, COASY, COPA, COPB2, COPE, COPG1, COPZ1, COQ10A, COQ2, COQ3, COQ4, COQ5, COQ8A, COQ9, CORO1B, CORO1C, COX10, COX11, COX14, COX15, COX16, COX19, COX20, COX4I1, COX4I2, COX5A, COX6A1, COX6B1, COX6B2, COX6C, COX7A1, COX7A2, COX7B, COX7B2, COX7C, COX8A, COX8C, COXFA4, CPA4, CPNE1, CPNE3, CPOX, CPS1, CPSF1, CPSF2, CPSF3, CPSF4, CPSF6, CPSF7, CPT1A, CPT1C, CRAT, CRIP2, CRKL, CRNKL1, CROCC, CRYZ, CS, CSDE1, CSE1L, CSK, CSKMT, CSNK2A1, CSRP1, CSRP2, CSTA, CSTF1, CSTF2, CSTF3, CTBP1, CTPS1, CTRL, CTSD, CTSL, CTTN, CUL3, CYB5B, CYC1, CYCS, CYP11A1, CYP11B1, CYP1B1, CYP24A1, CYP27A1, CYP2E1, CYP2U1, CYRIB, D2HGDH, DAD1, DAP3, DARS1, DARS2, DAZAP1, DBI, DBN1, DBNL, DBT, DCD, DCPH1, DCTN2, DCTPP1, DCXR, DDAH2, DDI2, DDIT4, DDOST, DDRGK1, DDX1, DDX17, DDX18, DDX19A, DDX21, DDX23, DDX39A, DDX39B, DDX3X, DDX3Y, DDX42, DDX47, DDX5, DDX50, DDX6, DECR1, DEGS1, DELE1, DERA, DERL2, DERPC, DFFA, DGUOK, DHCR24, DHCR7, DHFR, DHFR2, DHODH, DHRS2, DHTKD1, DHX15, DHX30, DHX36, DHX38, DHX9, DIABLO, DIS3, DISC1, DLC1, DLD, DLST, DMAC1, DMAC2, DMAC2L, DMD, DMGDH, DMPK, DNAJA1, DNAJA2, DNAJA3, DNAJB1, DNAJC19, DNAJC30, DNAJC7, DNAJC8, DNAJC9, DNLZ, DNM2, DNMT1, DPP4, DPYD, DPYSL2, DPYSL3, DRG1, DSC1, DSC3, DSG1, DSTN, DTD1, DTYMK, DUSP21, DUSP3, DUT, DYNC1H1, DYNLL1, EARS2, EBP, ECHDC3, ECI2, ECSIT, EDC3, EDC4, EDF1, EEF1A1, EEF1A2, EEF1B2, EEF1D, EEF1E1, EEF1G, EEF2, EFHD1, EFHD2, EFTUD2, EIF1AX, EIF2A, EIF2S1, EIF2S3, EIF3A, EIF3B, EIF3C, EIF3D, EIF3E, EIF3F, EIF3G, EIF3H, EIF3I, EIF3J, EIF3L, EIF3M, EIF4A1, EIF4A2, EIF4A3, EIF4B, EIF4E, EIF4G1, EIF4G3, EIF4H, EIF5, EIF5A, EIF5B, EIF6, ELAC2, ELAVL1, ELMOD2, ELP1, EMD, ENO1, ENO3, EPPK1, EPRS1, ERAL1, ERBB4, ERH, ERMP1, ERP29, ERP44, ESD, ESYT1, ETF1, ETFA, ETFBKMT, ETNPPL, EWSR1, EXOG, EXOSC6, EXOSC7, EZR, FABP1, FABP5, FADS1, FAHD2A, FAM120A, FAM120C, FAM162A, FAM50A, FARS2, FARSB, FASN, FASTK, FASTKD1, FASTKD2, FASTKD3, FASTKD5, FATE1, FBL, FDFT1, FDPS, FDX1, FDXR, FECH, FEN1, FGG, FHIT, FIP1L1, FKBP11, FKBP1A, FKBP3, FKBP4, FKBP8, FLII, FLNA, FLNB, FLNC, FMC1, FMR1, FSCN1, FUBP1, FUBP3, FUS, FXN, FXR1, FXR2, FYTTD1, G0S2, G3BP1, G3BP2, G6PD, GALK1, GAMT, GANAB, GARS1, GART, GATB, GATD3, GBP1, GCAT, GCDH, GCLM, GCN1, GDA, GDI1, GDI2, GEMIN5, GFER, GFM1, GFM2, GFPT1, GHITM, GIGYF2, GIMAP8, GIPC1, GK2, GLRX3, GLRX5, GLUD2, GLUL, GLYCTK, GMPS, GNB1, GNB2, GOLPH3, GORASP2, GOT1, GOT2, GPAT2, GPD1, GPI, GPKOW, GPS2, GRB7, GRPEL1, GRSF1, GSDMA, GSK3B, GSPT1, GSR, GSS, GSTO1, GSTP1, GTF2I, GTPBP3, H1-2, H1-3, H1-4, H3C15, HACD3, HADH, HAGH, HAP1, HARS2, HAT1, HBA1, HBB, HBS1L, HCCS, HDAC1, HDGF, HDHD3, HDLBP, HEBP2, HECTD1, HELZ, HES1, HGD, HIBCH, HIRA, HK2, HKDC1, HLCS, HMGB1, HMGB2, HMGCS1, HMGCS2, HMGN1, HNRNPA0, HNRNPA1, HNRNPA2B1, HNRNPA3, HNRNPAB, HNRNPC, HNRNPD, HNRNPDL, HNRNPF, HNRNPH1, HNRNPH2, HNRNPH3, HNRNPK, HNRNPL, HNRNPLL, HNRNPM, HNRNPR, HNRNPU, HNRNPUL1, HNRNPUL2, HRK, HSD17B10, HSD17B2, HSD17B4, HSD17B8, HSD3B2, HSDL1, HSP90AA1, HSP90AB1, HSP90B1, HSPA1B, HSPA2, HSPA4, HSPA5, HSPA8, HSPB1, HSPBP1, HSPD1, HSPE1, HSPH1, HTATIP2, HTD2, HUNK, IARS1, IARS2, IBA57, IDH1, IDH3B, IDH3G, IDI1, IFI27L2, IFI6, IGBP1, IGF2BP1, IGF2BP2, IGF2BP3, IL36G, ILF2, ILF3, IMMT, IMPA2, IMPDH2, INF2, IPO5, IPO7, IPO9, IQGAP1, ISCA1, ISCU, ISOC1, ISOC2, IST1, JAGN1, JPT2, KARS1, KGD4, KHDRBS1, KHSRP, KIAA1210, KIF13B, KIF1B, KIF21A, KIF2A, KIF2C, KIF5B, KLC1, KLC2, KLHL17, KLHL41, KPNA2, KPNA4, KPNB1, KRT13, KRT15, KRT18, KRT25, KRT4, KRT6A, KRT73, KRT76, KRT78, KRT8, KTN1, L2HGDH, LANCL1, LAP3, LARP1, LARP4, LARP4B, LARS1, LARS2, LASP1, LDHA, LDHB, LDHC, LETM1, LETM2, LETMD1, LGALS1, LGALS3, LGALS7, LIAS, LIG3, LIN28B, LMAN2, LMNA, LMNB1, LOC102724023, LONP1, LPP, LRBA, LRRC47, LRRC59, LRRK2, LSG1, LSM12, LSM14A, LSM14B, LTAP1, LUC7L, LUC7L2, LUC7L3, LYPLA2, MACROD1, MAGEB2, MAGOH, MAGOHB, MALSU1, MAOA, MAOB, MAP1B, MAP2K2, MAP4, MAPK1, MAPK10, MAPRE1, MAPRE3, MARS1, MARS2, MAT2A, MATR3, MAVS, MBNL1, MCAT, MCEE, MCL1, MCM2, MCM3, MCM4, MCM5, MCM6, MCM7, MCU, MCUB, MDH1, MDN1, ME2, ME3, METAP1, METAP2, METTL15, METTL4, MFN2, MGST1, MICALL1, MICOS10, MICU3, MID1, MID1IP1, MIEF2, MIF, MIGA1, MIMS1, MIPEP, MKI67, MKNK2, MLEC, MLF2, MLXIP, MMAA, MMAB, MOCOS, MOV10, MPG, MPST, MPV17L2, MRM1, MRM2, MRPL1, MRPL10, MRPL11, MRPL12, MRPL13, MRPL14, MRPL15, MRPL16, MRPL17, MRPL19, MRPL2, MRPL20, MRPL21, MRPL23, MRPL24, MRPL27, MRPL3, MRPL32, MRPL33, MRPL34, MRPL35, MRPL36, MRPL37, MRPL38, MRPL39, MRPL4, MRPL40, MRPL41, MRPL42, MRPL43, MRPL47, MRPL49, MRPL50, MRPL51, MRPL52, MRPL53, MRPL55, MRPL57, MRPL58, MRPS10, MRPS11, MRPS12, MRPS14, MRPS15, MRPS16, MRPS18A, MRPS18B, MRPS18C, MRPS2, MRPS21, MRPS22, MRPS23, MRPS24, MRPS25, MRPS26, MRPS27, MRPS28, MRPS30, MRPS31, MRPS33, MRPS34, MRPS35, MRPS5, MRPS6, MRPS7, MRPS9, MRRF, MRTO4, MSH6, MSI1, MSI2, MSN, MSRB3, MSTO1, MT-ATP6, MT-ATP8, MT-CO2, MT-ND3, MT-ND6, MTARC1, MTCH2, MTCP1, MTERF3, MTERF4, MTFR1, MTFR2, MTHFD1, MTHFD1L, MTIF2, MTOR, MTREX, MTRFR, MTTP, MTUS1, MTX1, MTX2, MTX3, MUTYH, MVD, MVK, MYADM, MYBPC2, MYCBP, MYEF2, MYG1, MYH1, MYH10, MYH14, MYH2, MYH7, MYH9, MYL1, MYL3, MYOF, MYOM1, MYOM2, MYOZ1, MYRFL, NAA15, NACA, NAGS, NAMPT, NANS, NAP1L1, NAP1L4, NAPA, NAPG, NAPRT, NARS1, NARS2, NCAPD2, NCBP1, NCBP3, NCOA5, NDUFA10, NDUFA12, NDUFA5, NDUFA6, NDUFA7, NDUFA8, NDUFA9, NDUFAF1, NDUFAF3, NDUFAF7, NDUFAF8, NDUFB4, NDUFB7, NDUFB8, NDUFB9, NDUFC2, NDUFS2, NDUFS5, NDUFS8, NDUFV2, NES, NF2, NFU1, NFXL1, NGRN, NHERF1, NIPSNAP2, NLE1, NLN, NLRX1, NME2, NME6, NMNAT3, NMT1, NNT, NOA1, NOD2, NOMO1, NONO, NOVA1, NPEPPS, NPM1, NQO1, NRAP, NSFL1C, NSUN3, NSUN4, NT5C3A, NTHL1, NUBPL, NUCLEOLIN, NUDC, NUDT1, NUDT10, NUDT21, NUDT5, NUDT9, NUFIP2, NUP43, NXF1, OAS1, OCLN, OGDHL, OGFR, OGT, OLA1, OPA1, OPA3, OR5AK2, ORC1, OSTC, OTUB1, OXCT1, OXCT2, OXR1, OXSM, P4HB, PA2G4, PABPC1, PABPC4, PABPC5, PABPN1, PAFAH1B1, PAFAH1B3, PAGE4, PAICS, PAIP1, PAK5, PAM16, PAPOLA, PAPSS1, PARG, PARK7, PARL, PARP1, PARS2, PC, PCBP1, PCBP2, PCBP3, PCCB, PCM1, PCMT1, PCNA, PCYT2, PDCD6, PDCD6IP, PDE12, PDE2A, PDE4A, PDF, PDIA4, PDIA6, PDK1, PDK2, PDK4, PDLIM1, PDP1, PDPR, PDS5A, PEBP1, PEG10, PELO, PEMT, PET100, PFDN2, PFDN4, PFKM, PFKP, PFN1, PGAM1, PGAM2, PGAM4, PGD, PGK1, PGK2, PGM1, PGM2, PGR, PGRMC1, PGS1, PHB1, PHB2, PHGDH, PHPT1, PHYHIPL, PHYKPL, PI4KB, PIF1, PIGBOS1, PIN4, PINK1, PIP, PITRM1, PKM, PKN2, PKP1, PKP2, PLA2G4B, PLA2G4C, PLA2G6, PLD6, PLEC, PLEKHN1, PLIN2, PLIN3, PLIN5, PLN, PLRG1, PLSCR3, PMAIP1, PNMT, PNN, PNO1, PNP, PNPLA4, PNPLA8, PNPT1, POF1B, POLDIP3, POLG2, POLR2B, POLRMT, PON2, POR, PPA1, PPIA, PPIB, PPID, PPM1K, PPP1CA, PPP1CB, PPP1CC, PPP1R7, PPP2CA, PPP2R1A, PPP2R2B, PPP4C, PPP6C, PQBP1, PRDX1, PRDX2, PRDX3, PRDX4, PRDX5, PRDX6, PREP, PRIMPOL, PRKACB, PRKAR1A, PRKAR2A, PRKCD, PRKCSH, PRKDC, PRKN, PRKRA, PRMT1, PRNP, PRODH, PRODH2, PRP4K, PRPF19, PRPF38A, PRPF40A, PRPF6, PRPF8, PRPS1, PRPS2, PRRC2A, PRSS3, PRXL2A, PSAT1, PSMA1, PSMA3, PSMA4, PSMA6, PSMA7, PSMB1, PSMB2, PSMB3, PSMB5, PSMC1, PSMC2, PSMC3, PSMC4, PSMC5, PSMC6, PSMD11, PSMD12, PSMD13, PSMD14, PSMD2, PSMD3, PSMD4, PSMD5, PSMD6, PSMD7, PSME1, PSME3, PSMG1, PSPC1, PSPH, PTBP1, PTBP3, PTCD1, PTCD2, PTCD3, PTGES2, PTGES3, PTGR1, PTH2, PTPMT1, PTPN1, PTRH2, PUF60, PUM1, PUM2, PURA, PURB, PUS1, PUS10, PVALB, PYCARD, PYCR1, PYCR2, PYGL, PYGM, PYM1, PYURF, QARS1, QDPR, QKI, QRSL1, QTRT1, RAB10, RAB11A, RAB14, RAB1A, RAB1B, RAB2A, RAB40AL, RAB5A, RAB5B, RAB5C, RAB5IF, RAB6A, RAB6D, RAB7A, RAB8A, RACK1, RAD23B, RAD51, RALY, RAN, RANBP1, RANGAP1, RARS1, RARS2, RAVER1, RAVER2, RBBP4, RBBP7, RBFA, RBFOX2, RBM10, RBM12, RBM12B, RBM14, RBM15, RBM22, RBM25, RBM26, RBM3, RBM39, RBM4, RBM45, RBM47, RBM4B, RBM8A, RBMS1, RBMS2, RBMX, RBMXL1, RBP1, RBPMS, RBPMS2, RCC1, RCC1L, RCC2, RCN2, RCOR2, RDH11, RDH13, REEP1, REEP6, REXO2, RGS2, RHBDD1, RHOA, RHOC, RIDA, RIPOR1, RMDN3, RMND1, RNASEL, RNASET2, RNF185, RNF213, RNF5, RNH1, RNMT, RNPS1, RO60, ROMO1, RPA1, RPL10, RPL10A, RPL11, RPL12, RPL13, RPL13A, RPL14, RPL15, RPL18, RPL18A, RPL19, RPL21, RPL22, RPL23, RPL23A, RPL24, RPL26, RPL27A, RPL28, RPL29, RPL3, RPL30, RPL34, RPL36A, RPL37A, RPL4, RPL5, RPL6, RPL7, RPL7A, RPL8, RPL9, RPLP0, RPN1, RPN2, RPS10, RPS11, RPS12, RPS13, RPS14, RPS15, RPS16, RPS17, RPS18, RPS19, RPS2, RPS20, RPS23, RPS25, RPS26, RPS27A, RPS28, RPS3, RPS3A, RPS4X, RPS5, RPS6, RPS6KA3, RPS6KB1, RPS8, RPS9, RPSA, RPUSD3, RPUSD4, RRBP1, RRM1, RSAD1, RSAD2, RTCA, RTCB, RTL10, RTN4, RTN4IP1, RTRAF, RUMY1, RUVBL1, RUVBL2, RXRA, S100A11, S100A4, S100A6, S100P, SAE1, SAFB, SAFB2, SAMM50, SAP18, SAR1A, SARDH, SARM1, SARNP, SARS2, SBDS, SCAF8, SCCPDH, SCFD1, SCIN, SCO1, SCO2, SCP2, SDHA, SDHAF1, SDHAF2, SDHAF3, SDHAF4, SDHB, SDHD, SEC22B, SEC24C, SEC61B, SEC63, SECISBP2, SELENOO, SEPTIN10, SEPTIN11, SEPTIN2, SEPTIN4, SEPTIN6, SEPTIN7, SEPTIN9, SERAC1, SERBP1, SERPINB1, SERPINB6, SERPINH1, SET, SF1, SF3A1, SF3B1, SF3B2, SF3B3, SF3B4, SFN, SFPQ, SFXN1, SFXN2, SFXN3, SFXN4, SFXN5, SH3BGRL3, SH3BP5, SH3GLB1, SHC1, SHFL, SHMT1, SHMT2, SIAH3, SIRT1, SIRT3, SIRT4, SIRT5, SLC25A1, SLC25A10, SLC25A11, SLC25A12, SLC25A13, SLC25A14, SLC25A15, SLC25A16, SLC25A18, SLC25A19, SLC25A2, SLC25A21, SLC25A22, SLC25A23, SLC25A24, SLC25A25, SLC25A26, SLC25A27, SLC25A28, SLC25A29, SLC25A3, SLC25A31, SLC25A33, SLC25A34, SLC25A35, SLC25A36, SLC25A38, SLC25A39, SLC25A4, SLC25A40, SLC25A41, SLC25A42, SLC25A43, SLC25A44, SLC25A45, SLC25A46, SLC25A48, SLC25A5, SLC25A51, SLC25A52, SLC25A53, SLC25A6, SLC27A3, SLC30A1, SLC35F6, SLC44A1, SLC8A3, SLC8B1, SLC9B2, SLCO2A1, SLIRP, SLTM, SMARCA4, SMARCA5, SMC2, SMC4, SMCP, SMG1, SMG6, SMG8, SMIM20, SMS, SMU1, SND1, SNN, SNRNP200, SNRNP70, SNRPA, SNRPA1, SNRPB, SNRPB2, SNRPC, SNRPD1, SNRPD2, SNRPD3, SNRPE, SNRPF, SNRPN, SNU13, SNW1, SNX5, SOAT1, SOD1, SOD2, SORBS3, SORD, SOX10, SPAG17, SPATA19, SPATS2L, SPG7, SPHK2, SPIN1, SPNS1, SPR, SPTAN1, SPTBN1, SPTLC1, SQOR, SQSTM1, SRBD1, SRC, SRI, SRP14, SRP54, SRP72, SRP9, SRPRB, SRRM1, SRRM2, SRRT, SRSF1, SRSF10, SRSF11, SRSF12, SRSF2, SRSF3, SRSF4, SRSF5, SRSF6, SRSF7, SRSF9, SSB, SSBP1, SSR3, SSR4, SSRP1, ST13, STAP1, STAR, STARD13, STARD7, STAT1, STAU1, STAU2, STING1, STIP1, STK11, STMN2, STMP1, STOML2, STRAP, STRBP, STT3A, STT3B, STX7, STYXL1, SUB1, SUCLA2, SUCLG1, SUCLG2, SUGCT, SUGP2, SUGT1, SULT2A1, SULT2B1, SUMO2, SUOX, SUPT16H, SUPV3L1, SURF1, SURF4, SYMPK, SYNCRIP, SYNE2, SYNJ2BP, TACO1, TAF15, TAGLN2, TALDO1, TAMM41, TARDBP, TARS1, TARS2, TBCB, TBCD, TBCE, TBL2, TCAIM, TCERG1, TCHP, TCP1, TDRD3, TDRKH, TECR, TEFM, TERF2IP, TES, TFAM, TFB1M, TFB2M, TGM2, TGM3, THEM4, THEM5, THOC2, THRAP3, THUMPD1, TIA1, TIAL1, TICAM1, TIGAR, TIMM10, TIMM10B, TIMM13, TIMM17A, TIMM17B, TIMM21, TIMM22, TIMM23, TIMM23B, TIMM29, TIMM44, TIMM50, TIMM8A, TIMM8B, TIMM9, TIMMDC1, TIPRL, TJP2, TKT, TLN1, TMCO1, TMED10, TMEM109, TMEM11, TMEM126A, TMEM126B, TMEM135, TMEM14A, TMEM14C, TMEM177, TMEM209, TMEM33, TMEM40, TMEM65, TMEM70, TMEM8B, TMLHE, TMPO, TMPRSS2, TMX2, TNNT3, TNPO1, TOMM20, TOMM20L, TOMM22, TOMM34, TOMM40, TOMM40L, TOMM5, TOMM6, TOMM7, TOMM70, TOP1, TOP1MT, TOP3A, TP53AIP1, TPI1, TPM1, TPM2, TPM3, TPM4, TPT1, TRA2A, TRA2B, TRAF3, TRAK1, TRAK2, TRAM1, TRAP1, TRIAP1, TRIM14, TRIM25, TRIM28, TRIM31, TRIM39, TRIM56, TRIM71, TRIP10, TRMT1, TRMT10C, TRMT112, TRMT5, TRMT61B, TRMU, TRNT1, TRUB2, TSFM, TSLIG3A, TSLIG3B, TSN, TSPO, TSPOAP1, TST, TTC19, TTN, TUBA1A, TUBA1B, TUBA1C, TUBB, TUBB2A, TUBB2B, TUBB3, TUBB4B, TUBB6, TUBB8, TUFM, TWF1, TXN, TXN2, TXNDC5, TXNL1, TXNRD1, TXNRD2, TYMS, U2AF1, U2AF2, U2SURP, UBA1, UBA2, UBA5, UBAP2, UBAP2L, UBE2D2, UBE2K, UBE2L3, UBE2M, UBE2N, UBE2V1, UBIAD1, UBP1, UBR4, UBXN1, UCHL1, UCP1, UCP2, UCP3, UGDH, UGP2, UHRF1, UMPS, UNG, UPF1, UPP1, UQCC1, UQCC2, UQCC3, UQCC6, UQCR11, UQCRC1, UQCRFS1, UQCRH, URI1, USO1, USP10, USP14, USP15, USP30, USP5, USP7, VAMP1, VAPA, VARS1, VARS2, VASP, VAT1, VBP1, VCL, VCP, VDAC1, VDAC2, VDAC3, VIL1, VIM, VIRMA, VPS13A, VPS13C, VPS35, VRK2, VTA1, VWA8, WARS1, WARS2, WBP11, WDR1, WDR12, WDR26, WDR33, WDR5, WDR81, WWOX, XAB2, XAF1, XPNPEP3, XPO1, XRCC3, XRCC5, XRCC6, XRN2, YARS1, YARS2, YBX1, YBX3, YLPM1, YME1L1, YRDC, YTHDC1, YTHDF1, YTHDF2, YTHDF3, YWHAB, YWHAE, YWHAG, YWHAH, YWHAQ, YWHAZ, ZC3H15, ZC3H4, ZC3H7A, ZC3HAV1, ZC3HAV1L, ZC4H2, ZCCHC3, ZDHHC8, ZFR, ZFYVE1, ZNF326, ZNF385B, ZNF438, ZNF638, ZNF749, ZNF787, ZSWIM8
